Paper: PMC11808620
Gene lists read by software from the paper's tables and supplementary files (Rummagene). Names were converted to human gene symbols, whatever the organism studied; row order is not kept.

Column: mmc2.xlsx-Disease_related_circRNA-Unnamed_13
Genes (9): DYM, IPO11, KCNH1, MORC3, PRELID2, PTK2, SNRK, WDR27, ZFR
